Paper: PMC8725288
Source: Rummagene, which extracts columns of genes from supplementary tables. Genes are given as human symbols even where the study used another organism, and not in the table's order.

Column: v1.xml-Table_1-Pathways
Genes (24): ALKBH5 YBX2 HENMT1 DGCR8 LIN28A METTL3 TDRD5 UPF2 NSUN2 CSTF2T PNLDC1 TENT5C MOV10L1 CNOT7 DCP2 TDRD6 PLD6 NANOS2 EXOSC10 DAZL NANOS3 YTHDC2 PIWIL4 PIWIL1
